Paper: PMC12321304
Gene lists read by software from the paper's tables and supplementary files (Rummagene). Names were converted to human gene symbols, whatever the organism studied; row order is not kept.

Column: ijmcm-14-2-777.nxml-Table_1-Antigen
Genes (7): MSLN, CD276, ERBB2, EGFR, MET, MUC1, PROM1
